Source: Rummagene, which extracts columns of genes from supplementary tables. Genes are given as human symbols even where the study used another organism, and not in the table's order.

Genes (32): ANGPTL3, KANK4, ALG6, RPE65, IL23R, SLC35D1, IL12RB2, GNG12, RAVER2, NFIA, FOXD3, LEPR, SERBP1, LEPROT, DIRAS3, SGIP1, PATJ, JAK1, INSL5, WLS, PGM1, TM2D1, PDE4B, USP1, ROR1, AK4, ITGB3BP, DEPDC1, DNAJC6, GADD45A, ATG4C, DOCK7
Column: js-01-278-st1.docx-0-Gene

Paper: PMC5686627
